Paper: PMC9761475
Gene lists read by software from the paper's tables and supplementary files (Rummagene). Names were converted to human gene symbols, whatever the organism studied; row order is not kept.

Column: mmc3.pdf-8-Gene; mmc1.pdf-0-Gene
Caption: Document S3. Article plus supplemental information
Genes (42): GZMB WDR83OS SPARCL1 CST3 COX6A1 MDK ATP5F1D CTSK NR2F2 YBX3 GSTM5 SPARC TSC22D3 SSR4 EGFR APOE JUNB GLUL TXNIP IDO2 DCN GRK6 EIF5 RPS15A RBM8A MT-ND3 APOD PSMD3 ATP5F1A TAGLN SON FBXO21 BTG2 MYC CD74 RBP1 PDK4 PRDX1 AICDA EIF4A3 GNAS CLU

Column: mmc2.xls-Table_S2-Unnamed_2
Caption: analyzing marker genes of stromal cells, we identified 280 marker genes of stromal cells (**Table S1**)  Document S2. Tables S1, S2, S4, and S7
Genes (1656): PSMC1 CHD1L MMP19 HES1 VMA22 BRWD3 JAGN1 SYVN1 SNAI2 NEMP1 DPH5 MARK3 MXI1 SLC25A14 TPD52L1 ITSN1 CHMP5 E2F6 TRIM14 AIRIM CD40 RFC3 BPTF PCMTD2 ATP6AP2 PBX3 NOC2L CATSPERG CANX LMO7 NFE2L2 FILIP1L C4orf46 ETFDH MEIG1 THAP5 ZKSCAN1 RTN4 NAT10 HMGCL RASSF8 PXN MRPS18B STRN3 RASSF3 KAT6B MYC STX10 NPHP1 RNF139 TIMP1 FKBP7 RUSF1 MBOAT2 NFS1 RSBN1L OAZ2 HEXA FKBPL GON4L SRGAP1 R3HDM2 RAB28 PAN2 ATG2B NUDT1 GASK1B WDR45B MTAP COL6A3 TFAM SLC35D1 ARSK CERT1 CMBL DHRS3 GPAM ATP2B4 RPAP2 TLCD1 QTGAL ACTR10 PIAS2 LMAN1 SPATA6 APP CLDND1 C6orf89 PTPRA FRZB KAT8 MYL6B PLRG1 KLHL42 AKAP9 INTS6 FEZ1 PLAC9 NUP160 RBSN THBS1 RNPS1 DDOST TBC1D17 DNAJC7 AP3S1 ISOC1 ZMYND8 WT1 ANKRD35 SPARC TSPAN5 CAMTA1 C17orf58 RIOK2 RAB3GAP2 TFPI MPDZ SMARCC2 NEIL3 PDLIM3 HDLBP OLFML2A NUP214 MUTYH HCFC2 ANGPTL4 PSPC1 SMIM14 PTK2 LAMTOR1 CYB5R3 FAM8A1 DCAF5 CCDC6 WASF2 CXCL12 ECM2 MLLT3 CCDC14 ZNF436 ECSIT PARD3 BST1 TENT5A UFL1 ATP2C1 LMOD1 MYCBP2 CMSS1 MTRR TRAPPC6B SUPT20H GSTM4 DUSP16 SYPL1 TAX1BP3 SIGMAR1 SLC7A8 ASB8 HACL2 ANKRD39 LZIC CRIM1 THOP1 GREB1 PDRG1 PPP2CB TMEM45A ANKRD42 BUD31 MRPS5 HRAS USB1 DVL2 ZNF680 ZNF22 SNX21 RANBP3 ZHX3 CRYL1 ESYT1 CCPG1 METTL1 ARL4A CEP83 WDR77 YY1 HMG20B CEP85L FAM3A GABPB1 EIF5A2 NUFIP2 ADAMTS1 RFWD3 TRERF1 COA6 PRRC2B LAMB1 FOS PAPSS2 RANBP2 PCMTD1 TTC14 ARHGAP32 PBDC1 STARD5 PATL1 ZNF682 CAMSAP2 RWDD1 HNRNPR BCCIP POLR2B ATF3 CBX1 LAMB2 PDCD2 ZNF106 NMT2 ARFGAP2 CNEP1R1 JUNB IFT25 RIOK3 ANK3 FTO MATN2 UQCC5 SRA1 GLOD4 SERPINE1 IPO9 STT3B ZNF721 THOC2 CASP8AP2 TMED4 SKIC8 CFAP36 LTBP3 MFSD8 EPC2 HACL1 UFM1 CMAS PSME4 HEATR5A RCN1 RASA2 PLIN3 CCP110 INO80D RRP9 CLCC1 ZMYM2 TMEM242 TSC22D1 NADK2 TRIP10 FAM161B PCBD1 PIK3R4 ST3GAL4 TFE3 RAB23 TRIR LEPROT NDUFAF5 DGCR2 AUH TTYH2 OSBPL3 SLC48A1 KDM5B RPUSD3 NT5C3B MSL1 SAAL1 BRDT INTS3 LRIG1 TDRP CHTOP ASH1L PRKAG2 TPRKB MYNN PPIC NRBP1 SMC5 GGCX ERBIN HDGFL2 OSGEP GPD1L ANKRD40 EPB41L5 CISD1 WLS GLG1 PNRC1 ORC2 RBM47 CPED1 ANAPC1 FGD6 GANAB EDC4 SIDT2 SLC25A25 FBXO3 THBS2 KIF2A GTF2B CCHCR1 TCTN1 MIB2 RCC1 PDCD6IP RERG DNTTIP1 PER3 FGFR1 LCORL PSMC3IP CCBE1 PPM1K ANKRD54 GTF2A1L IFTAP MSH6 UBAP1 ATRX COQ3 FIS1 HMBOX1 SMAD3 PHF21A PRELP TMEM248 KCTD3 FANCG NAF1 TDRKH THADA SLC26A6 SCAMP1 NR2F2 SSBP1 TRAF4 LRIG2 TP53BP2 BBX NUP205 SH3YL1 MAP3K20 DHX30 AOPEP GNAI1 SPON2 ATG13 TGDS DGCR8 RBFOX2 KIF9 PLCB4 HIPK3 USP6NL RPA3 UBR1 NKIRAS1 NUPR1 TET2 GADD45B STK38 YDJC MTA2 NUMA1 ZFR POLR1B GPAT4 AGPAT3 DPH3 POSTN ANXA6 KHDC4 ZMIZ1 FBXW5 PPIH PBX1 ACADSB PSMB10 CYB5D1 JPT2 NUDCD1 CKAP5 TXNIP PDK4 CTDSP2 ELAC2 CKAP4 CLASP1 COG5 CCNL1 BRD10 STAG1 DERL2 LRRC8A ATP9A LZTFL1 CEP170 PEBP4 PHYH UPF3A TMEM42 SPART WDR70 ADAMTS4 OSTC LRP1B CD99L2 KIAA0319L SPDL1 USP36 VEGFB UBE2K YTHDF2 ELF2 XPOT MLF2 SSX2IP CDC16 FBXL20 PIGT PDZRN3 NSMCE2 ZNF480 DYNC1LI2 PRPF39 UPF2 RCOR3 PPIP5K2 DDB2 ZNF451 WDR91 ZNF326 PFKL PPP4R3A REXO4 DCTPP1 OTUD5 ATG16L1 GNL3 DDX54 GALC NR2F1 FBLN2 RASD1 UBE4B TRMT10A ZMPSTE24 ARHGEF12 MRPS30 DNAJC4 MEAK7 CLOCK BTG2 HMOX2 HDAC5 PDLIM7 FBXO32 TMEM138 NME6 SETDB2 BCL7A MEA1 ATG7 RRAGC DNAAF10 KMT5A PGLS CCDC181 IDH1 TMEM216 PFDN6 RALGAPA1 PTRH2 DHODH TUBB3 GAS6 FAF2 ARL6IP4 MFSD11 EEFSEC TTC19 FXYD1 APLF PPA2 FSTL1 ABI3BP HSF1 PPP2R3A ANKMY2 BAG2 DUSP11 ZNF177 AKNA PMP22 ZMYM4 CEP164 PLEKHA5 ARL13B ATG12 SGCB ZZZ3 STAU2 MUS81 SP1 IGFBP5 ILF3 GSTO1 RAD51AP1 INPP4A MYOM1 PAM CUEDC2 DDX21 PTPA AKAP8L ZFP36L1 SAT2 POLE3 SPTAN1 MICOS10 LYST LGALSL INSIG1 RALGPS2 RAB18 GALK2 TRPM7 PRXL2B CCL11 DPT MIER3 AKR1C3 MAP3K1 SETD9 ENOSF1 AKAP12 ECPAS RIMS4 CAPN7 SAYSD1 PKNOX2 DIPK2A MTHFD1 PANK4 PDCD7 ZRANB3 FOXN2 GNB5 IPO13 ARV1 ZC2HC1A LENG8 MAPKAPK2 ZNF428 TBC1D31 NPTN TMED2 ZDHHC17 NENF ZNF300 LRRC58 EFEMP2 SYNJ2BP GPAA1 GTPBP8 RAPGEF1 TMOD3 DPAGT1 CHMP2A GFPT2 THOC6 RPS6KC1 MED30 SLC25A12 PLAGL1 ASCC1 EVA1C HOXA9 GLE1 WBP4 RBM10 ECHDC3 ABCA5 TFDP2 TMEM168 CINP PPAN TBCE RPRD1B NUP153 PDLIM2 TMEM245 IRF3 METTL22 WDR20 ALG14 RECQL MAD2L1BP ATAD2B SERPINH1 AACS CIZ1 SLF2 MAP7D3 ATP13A2 KLHDC8A SPIRE2 DOCK7 ULK2 CFAP210 UAP1 EGR3 FUNDC2 ACBD6 HACD2 METTL2A RCAN3 ANKRD13C ERCC3 CHGB KDM2B FKBP9 ITPR1 COA8 LIMK2 NFIC FBXO6 CRPPA MBNL3 CCDC171 CFAP97 FGF7 CHD2 NDUFAF7 COPG1 CEP20 JADE1 TUBD1 NBEAL1 KLHL28 NEK7 MKS1 MCUR1 KIAA0232 DCUN1D3 MTFR1L EMB LUZP2 GNAI3 CACNA2D1 CHCHD1 NCKAP1 FMNL2 MTMR2 ATN1 NFE2L1 ARL2 TUBB6 TM2D2 CETN3 ATF1 PEMT COL4A4 VPS37B RFT1 MAK16 UBXN2A CCDC86 PTPN11 PSME3IP1 OSER1 MPZL1 PIM3 DHX29 DDX20 NDUFB10 RBL2 RHOBTB3 SEC31A LRRC59 DNAJC25 SCPEP1 FKBP3 SMARCA1 ZNF16 VPS16 ABI2 PPP1R10 SLC50A1 STARD13 KLHDC3 PIBF1 KAT14 CALU PDS5B IL6ST COPB1 C2orf68 ITPA CDK13 PAAF1 SCYL2 NMD3 OPLAH TMEM143 PALLD WDR47 XRCC4 PHRF1 LAMP2 NFIL3 ECH1 USP30 LTBP4 PAK1 GLUL NUCB1 MORF4L1 NEK6 C7 ALG5 CIBAR1 RP1 MLLT6 DDX19B GGA2 GID8 NTHL1 RUFY3 ATR ZFP37 OSBPL2 ANKZF1 SEC24C ANKFY1 FKBP2 EPB41L2 MCCC1 HSPBAP1 EFHC2 SH3D19 MEPCE JMJD1C TASP1 IKZF5 FAM120A CLK4 POLR3C TUFT1 SNRPB KLF10 TMEM47 NME3 SLC22A17 BST2 TMEM43 STT3A FANCM BCL2L13 KANSL3 KAT6A KMT2A FUS CDIPT CYP1B1 METTL6 ZNF7 CPLANE1 POLD4 NREP AHNAK PYURF PUM2 LAMA4 ZNF510 ZNF614 CEP41 SAMTOR BFAR ZFP90 SKIC3 ZBTB44 NIPSNAP2 SPARCL1 PDGFRB LMNA MALT1 CDH11 DNAJC3 RALGAPB WDHD1 PAF1 ADAMTS3 DIDO1 BAD GPANK1 PJA2 TP53BP1 PPP1R9A VIPAS39 ZNF136 MAP4K4 ERC1 FAM13B PPP2R2D SAP30L CTR9 GALNT7 RBCK1 SFRP1 TRIP11 ARHGAP29 USP42 EYA1 EIF5 RNMT SERGEF VTA1 ADD1 ZNF383 DOLPP1 ASB3 LONP2 STK3 KIF22 PPP1R12B PPP6R3 MKX LIPA CEP162 SMAD9 PTDSS2 FMC1-LUC7L2 TNPO2 SNRNP27 TMED9 PDE8B ZCCHC8 CHRNB1 RERE SBNO1 RNF168 SMIM7 MON1A IGSF10 CWC27 EGR1 CORO1C ZC3H7A ING4 RAB2B KANK3 INTS13 PTPN18 TCIRG1 MBD4 HSCB TSLIG2 PEX13 TMX4 MCM9 PRKRA EYA3 ZC3H6 SELENOM SACS SMYD5 NMT1 PIGA GIGYF2 ATP11C TXNL4B APOE SNIP1 TJP2 VPS50 COL1A1 HBP1 C9orf85 G2E3 RRP1B MRPL3 MMS19 CCNG1 DDIT4 EIF4G3 CST3 RREB1 AMD1 CALCOCO2 TCTN3 EAF1 RAB11FIP2 AGPAT5 ERRFI1 TSEN2 FBXL15 SUCLA2 FAR1 LTBR BOK DDHD1 SUPV3L1 CYP51A1 TCEAL1 NXF1 TUBG2 ABITRAM DPYSL3 ATRIP EXOC5 MAGT1 EYS SLC30A5 RMDN3 HARS2 DCPS EGR2 HERC3 GGPS1 DIP2A ANKRD28 CRKL WDR11 ADAM17 SCD COL1A2 GART UBE2R2 MIMS2 STRADA EIF3A APH1B THOC1 PELO BAZ2B BTBD10 ELP2 RANGAP1 CLTA SULF2 ZNF75A NAGK BRAT1 PPL DOK5 CDKN2D SND1 PEG3 CNIH4 STOML2 DYNC2I2 TMEM179B STX3 YTHDC1 TGFB1I1 TM2D1 COL12A1 FLAD1 SGK1 DNAAF9 AHI1 UBE2D1 VGLL4 ANGPT1 PER1 SGMS1 ALDH2 USP11 HDGFL3 ZNF549 BLTP1 EHMT1 SVIL SNAPC2 CLPB CNOT10 OSBPL9 AREG TBX3 SCAF11 POLR1H MRTO4 HMGXB3 EEF1AKMT1 SELENBP1 GOT1 IFT81 JOSD2 IFI27L2 LMBRD1 ACBD5 TMEM87A MOSMO CHPF SEC24A FBLN5 PLAUR DDAH2 ST7L ACSM3 GRIPAP1 ARHGEF9 EP300 RUVBL1 SRSF4 ACADM DZIP3 SENP7 MED8 SCNM1 PRKAG1 TFDP1 PSMC6 COQ9 KIF13B GSE1 VPS13A ZDBF2 METTL18 TTLL4 PCYT1A TMED7 PTPRD FNBP4 FGD4 IPO4 PTPN23 IGFBP1 SLC35E3 PSMD12 PUM1 HM13 ZBTB4 SLC35A1 MFAP4 GINS4 COPS2 PHF2 AIF1L THG1L LIN9 USP39 CCSAP PGBD1 MDN1 YIPF3 LDAF1 DEGS1 ZBTB49 FAM76B CNOT6 MMADHC PHTF2 CEP250 MTMR14 TUT4 RAB21 SRSF6 NEDD1 TSPYL2 ZFP82 KHDRBS1 LMO4 ANKRD10 CHD9 PDK3 ARHGAP6 ZNF506 NMI NAA50 MTREX TCF7L2 CDK10 CTCF APAF1 SHKBP1 ZNF677 GSTZ1 RABEPK PUM3 RBM45 TRIM33 SPHKAP ATP6V1E1 MLF1 RAD23A KDELR3 GNL2 PDPN RSBN1 NUDT22 TTC17 KLHL7 PCGF1 ZFP36 PRUNE2 DGKD NELFB UBTF DHX16 PDGFRL PCIF1 NDFIP1 DLAT DAZAP1 CXorf38 BCKDHB PIK3CA ATP5F1C LAMA2 KLHDC2 NXT1 GPNMB CHD8 NBR1 CEP112 COPRS NFKBIZ MINPP1 SNX10 DOCK8 GNPTG DUSP12 THUMPD2 WRN TMEM234 TCAF1 LAMTOR3 PPP1R12C LSM12 C9orf72 CFD LARP4 INTS14 SGTA CSPP1 SLC36A4 RAB6B TEX9 INTS10 ACTR6 ARHGAP12 IL11RA AGL C10orf88 ZNF445 FUBP1 LCA5 LEPR MTF2 RBM19 PPIL3 BOD1L1 TNFSF12 SMIM29 TMEM60 CEPT1 TGFBR1 SWAP70 MCTP2 HYCC1 ASAP1 STAG2 TOPORS IDH3B ASNSD1 UFSP2 DHDDS B9D1 KLC2 BRMS1L TONSL GALK1 DPPA4 EXO1 RBMS2 POP4 PKN2 TRMT1 TSR1 CEP350 ABCB6 NELFCD FAM53C PTDSS1 DMAC2 OLA1 LDHB BAZ1B NUDT9 SLC41A1 FSD1L TMEM254 COL5A2 RBPMS BORCS5 TAF1B SUGP1 COQ8A MTMR1 ODF2L CILK1 GULP1 PID1 VPS35L SENP6 ZPR1 SLC25A46 PKNOX1 TSGA10 BABAM2 MKNK2 NDUFAF8 IK C2orf69 PSEN2 CHEK2 BLVRB USP15 ATAD2 BRD2 EFR3A ZRANB1 P3H1 BAG6 LIG1 RNF138 CAD FBXL7 FBXO8 MEX3C NHLRC2 SORBS3 UBE2E2 HDDC2 CCDC141 CLK1 CHORDC1 GPBP1L1 APBB2 ATF6 ARK2N RBBP8 LYSMD3 C6orf62 LRRC17 RAB3GAP1 WDPCP PLD3 SNX5 OSBPL1A SERTAD1 CARMIL1 NRP1 B3GALNT2 TRIM28 TTC8 REPS1 MAN1B1 ARL16 ZNF805 FOSB FHIP1B UCK2 NUP54 SLF1 CREBL2 TTC21B B4GALT4 FBN1 ZBTB38 IBSP TBCB FGGY TIMM21 SPIDR DNAI7 ANAPC5 SPAG9 NDRG2 COMTD1 NAA20 ZNF503 FKBP5 TEFM GAMT ERMP1 SLAIN2 SMDT1 COL3A1 PI4KB LYPLAL1 MED28 NUCB2 TYK2 FER SETX RND3 MGAT1 CHID1 TFRC ZNF655 NRDC CBX2 MRPL24 EIF2B3 SLC41A3 RNASET2 CEP70 CTTNBP2NL TRAPPC13 TWF1 GBE1 TTN IGFBP6 NUBP1 PLOD2 RASL11A PRAF2 GPN2 DNAJB4 GSTM5 RUFY1 TOP6BL CCDC148 MAMDC2 IQCK ZNF280D DHRS7 ZNF528 ADNP ABAT NOP9 NIN ANAPC2 ADK DCBLD2 TARDBP RAB12 SLC9A6 GNPAT PPP1R35 EPS8 ARHGAP21 UTP6 APRT ACTG2 COBLL1 ME2 ATM PCYOX1 PIGF UBXN7 RNF115 PPP6R2 ALG12 APOD GLMP CDO1 TRIM27 ZBTB40 CDKL3 RORA PEX1 RLIG1 ABCF3 EZH1 LATS1 CTNNBL1 NISCH AP3D1 IGFBP4 LMCD1 HECTD2 SYNE1 SIKE1 DNM2 TCF21 SMARCA4 TALDO1 TMEM263 TAF5 MIOS SHMT2 SMAD5 DRC11 MMP2 FOXN3 CCDC178 ANP32A ZNF211 NOP14 C5orf63 BTAF1 PEX16 ZNF507 CDC23 LRIG3 ENG ABCA1 PLSCR3 TOB2 ABHD4 CTTN CNTNAP2 CAMLG NT5C3A DPY30 PKIG CCNG2 SRSF1 LAMP1 CPNE3 HNRNPH1 SCAP TCERG1 COQ5 BROX METTL9 RPP30 PPOX MISO1 MALSU1 HDAC11 CD302 PHLDB1 XPO1 TARS3 RIBC1 PYM1 INPP5K QSOX1 MEIS1 DDX23 MAP4K5 POGLUT2 GPBP1 WRNIP1 ARNT ATG9A CBR1 KIFAP3 ADGRA3 KIDINS220 VPS4B STAR AFDN MAP1LC3B MIER1 CDK9 TWSG1 ATE1 NAT9 EIF2D FAM111A CXXC1 THTPA RAB5C TIA1 DDX49 UTRN WBP1L TMEM167A TTC5 MRPL28 SLC25A11 KYAT3 COL25A1 TNFAIP6 ARID4A GABPA COQ4 GGH PRPF6 ITGAE RETREG2 UPF3B RP9 KAT2B PRCC TPRA1 AUTS2 CDKN2AIP YWHAG DENND5A TMEM39B PIKFYVE COMMD9 NRIP1 SLC30A7 CD59 ABHD11 NECTIN3 PIERCE1 AIFM1 ULK3 UIMC1 SPIN1 RUVBL2 RNF13 TLE1 SQLE TEX10 ZNF516 MTDH PRIMPOL SPNS1 ABCC5 ABCA8 EIF4E2 MTX2 SLC25A37 EFNA1 TAF1C TXNDC16 BTBD7 PCOLCE SLC75A1 DISP1 NDUFS5 SETDB1 TCF12 RCBTB1 LRRCC1 SLMAP TRUB2 HELQ ACVR2A ALMS1 APEX2 TCEANC2 MAP9 TMEM176A GEN1 SLCO1B1 CEP97 CTSK DHRS1 BMPR1A CENPV CBFA2T2 EXTL2 RABGAP1 ARL3 UVRAG CDCA7 BEND5 USP46 TMCO1 KMT2E DPP7 SLC38A2 CRAT PPFIBP1 LGR4 PUF60 SLPI LETM1 ANP32E TASOR PAWR ACTN1 URM1 SNAPC3 SUMF1 ACP6 CST6 DLG5 ARHGAP20 GALNT15 ZNF432 DCN GGA3 PCED1A MUL1 POLR1C MINDY2 LRRFIP1 PHF1 MAP3K5 DPP8 SPATS2L USO1 MPHOSPH10 TEX2 RGS14 OSGEPL1 RDH14 ARCN1 CCDC80 RPL26L1 BMPR2 BLOC1S6 SNX6 CNOT12 LUM TDRD6 DCTN4 SETD4 ANKRD26 MAP2K5 ABCB10 MXRA8 KAT2A PCP4L1 CFAP20 PPP2R5E TNKS ATP6AP1 HMGCR OGN FAH TBC1D7 ATXN7L3B FAM168A SHPRH CASC3 OXA1L EIF3F DAP3 APPBP2 YTHDF3 AP3M2 ZRANB2 ARFGEF1 USE1 UFC1 TSHZ1 FBXO11 XRCC1 ZNF232 HDAC2 POT1 PER2 BACE1 RSL24D1 SERPING1 RHOT1 DCP1B

Column: mmc2.xls-Table_S4-Table_S4_DEGs_between_si-EGFR_and_si-NC_in_ovarian_stromal_cells
Caption: analyzing marker genes of stromal cells, we identified 280 marker genes of stromal cells (**Table S1**)  Document S2. Tables S1, S2, S4, and S7
Genes (492): CDHR1 NEFH GPSM3 GRAP2 SCN7A SERPINA12 C20orf202 BCL2L14 OTOF BHLHA15 RAD9B WNT10B COPS4 ADGRB3 IL20 H2BC26 EDNRB PLCXD3 IFT27 ZC3H12D OTUD7A PCDH19 CCDC51 TMT1A TTBK1 ERAS FPR1 ABCG1 TYSND1 GIMD1 TLR3 ADAMTS4 CDS1 ADM2 OR10A3 CIROZ HBA1 SPEM2 SLC5A12 TPH1 PTGS2 SLC3A1 FNDC7 DPEP2 ABCG4 TMEM40 LPL H4C15 PGAM5 KCNJ2 ETV4 ZFP92 CA13 IL11 ARK2C DNAAF4 PCDHA1 COL24A1 SLC35G6 SRD5A3 ZSCAN1 CYB5A MAPK15 IFIT2 PTAFR ADRA2A XKRX SOX30 CCK PCBD2 TMEM119 SIGLEC15 C2CD2 PFKFB1 B4GALT6 CHIC1 LOC101059915 ERO1A FUT4 ISLR2 EGFLAM GRIK4 SLC13A3 PHYHIPL METTL21C VWA5A SLC18B1 MMP11 DHRS9 MMP8 FHIP1A HTR1F KCNG1 GRAP IL24 ABHD12B RSAD2 ADRB3 DLGAP1 GASK1B SRD5A2 EMILIN3 TMEM182 GPR3 P2RX7 SEMA6D BMF KCNMB1 HBE1 FAM167A PTPRQ MGST1 CACNA1D CD70 THEMIS TNFSF18 C5AR2 SLFNL1 TREH KLRD1 FOSB AP1M2 TCP11 SCML2 KLF14 HOATZ TRIM31 CELF5 TUFT1 C1QTNF4 EGR3 RIMS2 F2RL3 RNF170 RGS16 PRR23A ANO3 CSF3 ERG28 PYY KRTAP4-9 MRGPRE CYP8B1 ID1 H3C12 TULP2 EN1 TMEM163 GLYATL1 CDHR5 ITGB1BP2 ACTC1 MOSMO FREM3 PRKCG TEX26 IL19 KCP TPRG1 VSNL1 TMEM108 CYP1B1 GBP4 DES CYBB CIDEC KCNK12 SPATA46 DOCK3 KRT14 POU2F2 IFIT1 RUMY1 TENM1 PCDHA13 NIPAL4 TDRD9 PENK HSPB3 SYPL1 GDF5 IER3 RGS17 AMDHD1 SCN1A PI15 NPIPA8 PRR9 CASP7 SLC13A5 GPRC5A KCNQ4 PLCH2 ZNF860 ATP2B3 FOXP4 KIT MKNK2 IGFLR1 CLXN MYEOV ECRG4 TMEM190 CDH1 EBI3 BEST3 LENEP BARX1 MPPED2 DCSTAMP KISS1R PRRG4 CHRNA3 DOCK2 WNT1 PRKCQ REPS2 LRRN1 CEMIP2 ZSWIM4 PLN ATP2A3 ADRA1A SLC25A6 SCN5A SHISA3 CNGA4 PGPEP1L MDGA2 TSPAN7 MAB21L1 ALOX15B LAPTM5 SYT8 PLEKHA7 MAP3K21 HEYL CACNG7 MMP23B SV2C KCNE1 OGFR TPM4 ESAM INSL3 GSX2 CD274 ZFR2 PRR15 LNPK GJB2 NKPD1 ACY3 NXPE3 NDP SLC35G1 ITGB2 CFHR1 GFRA1 GPR183 CD93 MYL7 PIK3R3 EPHB1 KDR INHBE LIMS3 KRTAP1-3 CARD16 POLR3G SYNGR3 ILDR2 ZDHHC2 KCNH1 IZUMO2 IFIT3 RAB27B LVRN HBEGF ANKRD33 FOXG1 ZNF578 GPRC5D KCNT1 ANKRD46 MMP1 BCL7A FAIM2 PLCG2 GABBR2 PDE4C NEFM CCDC32 INMT CYP4F11 GRIA4 DTD2 CNTFR AJAP1 KYNU ITPK1 FAXDC2 TBC1D7 PAX1 FNDC11 TRIB3 TM4SF4 KCNA3 PTPRN2 PODXL FGD5 NETO1 KLRG1 ATG9B KLHDC3 IGDCC4 KCNC3 ZDHHC18 B3GALT2 IGFBP1 AP1S3 GSDMC MYH11 BOLA2B ADAMTS20 GRAMD2A CAPN6 C3AR1 CSRNP3 OAS1 PPFIA3 SLCO2A1 ATP6V0D2 KCNN2 CSF2RB PLAU NXPE2 PSTPIP1 CCDC30 CYP26A1 CLDN9 S100B TENT5B NPIPB9 EGFL6 DNAJB13 WNT16 TMEM150A TRHDE GATM CDKL2 CCDC148 DCHS2 KIF26A PIPOX ELN SLC14A2 CHRM4 TVP23A AKAP17A CNIH2 CDK14 NOVA2 HCN4 PSMB9 ADAM10 GLDN ITGA8 NAP1L2 CDH10 SLC7A2 KCNS1 FCGR1A TPK1 SLC31A2 FOXQ1 RAB33A CFAP95 CCL3 PSG4 SIGLEC11 ASCL2 SEMA7A LGI2 SERF1A DRD2 DEGS2 SLC8A2 GRB14 HAS1 SUPT20HL1 PTGDR MBOAT1 MIOX POU4F3 CMPK2 ADRA1D SLCO1C1 SLC25A35 ELFN2 SPTLC3 MEGF10 FBXO39 PSG2 NOS3 CGN POU3F3 IL21R GALNT12 SLC9C2 BOLA2-SMG1P6 LGR5 ANO2 IL20RA GPR88 TEX101 KCNF1 TMEM92 ZNF730 SERPINA5 ITGB3 FNBP1L DGKB KRT17 ANGPTL5 AGBL3 ANGPTL8 COX6B2 NRROS HEPACAM2 CDH5 TMED7 ESM1 KDM4E MESD MEOX1 RXFP2 EDN1 TEX11 C20orf141 HOXD1 PCDH10 SLCO2B1 PPARGC1B UCN2 FRAS1 HSPBAP1 P2RY1 SPSB4 MMP10 NSUN7 TRIM6 MYCT1 EGFR ZNF616 GAS1 MILR1 RSPO2 H1-4 ST6GAL2 LIMD2 H3C13 TNNC2 SNX32 KRTAP1-1 TMEM151B GJA5 OLFML1 GNAI1 ARHGDIB SLC22A13 DIRAS2 PASK PLAAT4 CIITA SLC2A12 F2 CX3CL1 HTR1D GPR20 COPRS IYD CD244 F2RL1 CMKLR1 TPD52 PROX1 MAGED4B CBR1 PTHLH LMAN2L KIF5C
